Source: Rummagene, which extracts columns of genes from supplementary tables. Genes are given as human symbols even where the study used another organism, and not in the table's order.

Genes (5): HAMP HFE HJV SLC40A1 TFR2
Column: pharmaceuticals-11-00115.nxml--Gene
Caption: a genetically heterogeneous disorder due to the deregulation of iron protein hepcidin (Hepc) [10] (**Table 1**)  Hereditary hemochromatosis (HHC types) and their relationship with hepcidinHFEHJVHAMPTFR2SLC40A1

Paper: PMC6316356
